Source: Rummagene, which extracts columns of genes from supplementary tables. Genes are given as human symbols even where the study used another organism, and not in the table's order.

Genes (22): KRT16, KRT3, KRT15, KRT19, KRT81, KRT18, KRT82, KRT9, KRT23, KRT25, KRT10, KRT80, KRT7, KRT17, KRT38, KRT5, KRT14, KRT20, KRT1, KRT27, KRT26, KRT4
Column: mgen-02-102-s004.xls-Data-Unnamed_16
Caption: Supplementary File 4  Click here for additional data file

Genes (18): KRT25, KRT26, KRT23, KRT10, KRT5, KRT9, KRT80, KRT38, KRT3, KRT27, KRT18, KRT81, KRT19, KRT16, KRT39, KRT1, KRT14, KRT4
Column: mgen-02-102-s004.xls-Data-Unnamed_19
Caption: Supplementary File 4  Click here for additional data file

Paper: PMC5359410
